Source: Rummagene, which extracts columns of genes from supplementary tables. Genes are given as human symbols even where the study used another organism, and not in the table's order.

Genes (59): RPS27L, GNG7, RASGRP2, CD70, LIG1, DRAM1, ASCC3, ARHGEF3, CCNG1, TNFRSF10B, FDXR, PCNA, XPC, DDB2, ZMAT3, UROD, DCP1B, GADD45A, MGAT3, IL21R, BBC3, AEN, ANXA4, PTP4A1, TMT1A, IER5, APOBEC3H, ACTA2, MAMDC4, PPM1D, SLC4A11, LY9, MYC, EI24, C11orf24, TCF3, PLK2, TRIM22, PLK3, FBXO22, CDC50A, MDM2, TM7SF3, TNFSF4, NDUFAF6, BTG3, SLC7A6, POLH, SESN1, BAX, CDKN1A, TRIAP1, GDF15, VWCE, GLS2, PHPT1, ANKRA2, ASTN2, ZNF337
Column: Table_1.xlsx-Supplementary_Table_11-Unnamed_1
Caption: were found between the 10 patients with late skin toxicity and the 10 without (**Supplementary Table 1**)  Click here for additional data file

Paper: PMC9170959
